Paper: PMC6155241
Source: Rummagene, which extracts columns of genes from supplementary tables. Genes are given as human symbols even where the study used another organism, and not in the table's order.

Column: 41467_2018_6300_MOESM4_ESM.xlsx-Data-Gene
Caption: previously irradiated revealed preserved expression of HLA-ABC and of MCPyV oncoproteins by immunohistochemistry (Fig. **1**)  Supplementary Data 1
Genes (67): FETUB, OR2W1, TTC28, PTEN, PTPN23, SEMA3G, SLC8A1, SUPT16H, CUBN, PHF21B, HYDIN, KATNBL1, NCOA2, ITPK1, IER3, NWD2, DESI2, THADA, ZNF311, DYSF, SH3TC1, PHF13, SLC15A1, CTNND1, ARHGEF37, SORCS3, PHC3, PIGG, NWD1, GLP2R, SORCS1, CEBPZ, NAA16, DCC, ASIC5, CLTC, DNAH9, LOX, PNKP, TJP1, XIRP2, PHGDH, F13B, NRK, TSC2, LAMA1, ARAP3, KDM1A, TRAK2, TAS2R38, SLITRK3, UTY, FAM186B, COL28A1, HUWE1, HMBOX1, MAN2A2, COL12A1, DOCK10, C10orf71, KLHL35, IQCC, IP6K2, AP3B2, MAFA, BLVRB, CDCA2

Column: 41467_2018_6300_MOESM5_ESM.xlsx-Upregulated_Genes-Gene_Name
Caption: separation of pre-treatment and relapsed tumor cells in tSNE plots (Fig. 4a, b), with **2**  Supplementary Data 2
Genes (140): MDK, PPIA, PGK1, HSPA1A, HNRNPA2B1, HNRNPK, CCNA1, PHIP, CCT6A, PRDX1, NPM1, CCT2, UBE2S, CBX3, SLC3A2, SSBP1, STMN1, KRT18, KPNA2, ACTG1, CCNI, PKM, SUB1, NDUFS6, MYO10, ENO1, LAPTM4A, UBC, NEFM, STRAP, HLA-E, CALM2, PCNA, HSPH1, UBE2T, SMC2, CACYBP, CKS2, GADD45G, HNRNPM, TUBB4B, HMGB2, CFL1, ODC1, ALDOA, UCHL1, SFPQ, CHCHD2, CHGA, TUBB, DAAM1, CHORDC1, MED10, KRT20, HSP90AA1, EIF1, NUDC, HSP90B1, MDH2, UBB, FKBP4, H4C3, SRSF2, SKP1, MAP1B, COXFA4, MCM7, EIF4A3, BUD31, TARS1, PITX2, DDX5, HSP90AB1, NDUFB2, PTGES3, TERF2IP, PHF14, RAB2A, ILF2, HEPACAM2, VIP, NDUFV2, NUCLEOLIN, MARCKSL1, VAPA, RNMT, RALBP1, RAC1, PSMG2, ACTB, NPY, SRSF3, JPT1, NDUFA5, H3-3B, PDCD6, KRT8, YWHAQ, MEST, NIPBL, SBDS, MYL12A, RHEB, SUMO2, TAX1BP1, DNAJA1, HSPB1, HSPE1, CYCS, CCK, CCT5, PTMA, TUBA1B, RAN, PTTG1, BRIX1, TUBA1A, CCT4, CD63, MYO6, BASP1, AHSA1, HMGB1, TUBB2B, PCDH9, HNRNPR, NHLH1, MYL12B, TMSB4X, PTMS, DNAJB6, MORF4L2, ANKRD12, PAIP2, KIF21A, HSPA8, HMGN3, BAZ1B, HSPD1, CCT3

Column: 41467_2018_6300_MOESM5_ESM.xlsx-Downregulated_Genes-Gene_Name
Caption: separation of pre-treatment and relapsed tumor cells in tSNE plots (Fig. 4a, b), with **2**  Supplementary Data 2
Genes (106): RPL9, RPS27A, RPS27, RPL7A, RPL26, MYO15A, RPS9, SCGB2A1, MT-CO2, RPS16, RPS15A, UQCRH, RPS6, PCP4, MT-CYB, DBI, RPS18, RPS15, RPL6, MIMS2, RPL27A, RPL29, RPL28, RPS28, ATP5F1D, RPL3, RPL31, LGALS7B, B2M, RACK1, HES6, CCER2, RPS23, SLX9, RPL10, MT-ND2, RPL37A, ATP5ME, EEF1B2, MT-ND5, RPS3, H1-2, RPL12, TPT1, ATP5F1E, RPL32, H1-0, RPL35A, RPL34, RPS14, RPL13A, MT-ATP6, CD44, RPS13, RPS4X, RPL30, S100A16, CDKN1A, SELENOM, RPS12, MT-ND1, RPL35, RPL36, CYBA, RPL19, RPS11, SH3BGRL3, MT-ND4, RPL39, RPS19, NPW, RPL22L1, RPS20, RPL7, RPS5, TFAP2B, SF3B5, MT2A, S100A1, RPL11, PPP1R14B, NDUFB1, UBA52, RPL18, RPS29, RPL18A, POLR2L, RPL21, RPL13, MT-CO3, GPX1, RPS17, RPS3A, RPL10A, MIF, RBP7, COX7C, TOMM7, HLA-B, MT-CO1, RPS2, RPL4, RPL8, ATP5PF, MT-ND3, RPLP2
